Paper: PMC9482638 (part 2 of 3)
Source: Rummagene, which extracts columns of genes from supplementary tables. Genes are given as human symbols even where the study used another organism, and not in the table's order.

Column: 41467_2022_33142_MOESM3_ESM.xlsx-Fig_3a-Unnamed_8
Genes (2348): TOMM22, PDE4DIP, PSMA6, FLII, TPR, PRDX1, PPP6R3, LRPPRC, TUBB4B, PDK3, ZYX, DAP3, SEC11C, LARP1, TAF2, AFG2A, CSK, MCMBP, RBMX, VIPAS39, WWP2, H1-5, VPS50, CAPN1, MAEL, LDAH, FHL3, ITGAL, DNAJC10, NCAPH, MARK3, CDK11A, VPS52, TUBB4A, NOLC1, GRWD1, PTK2B, PCMT1, TASOR, SNRNP40, PDZD11, SRP54, VPS26C, VARS1, RAD50, NUBP2, MRPL58, BTF3L4, ACAP1, AFG2B, TIMM21, FXR2, ASMTL, TFG, RACK1, SLC35A2, RAB14, EIF2B1, FUBP1, DHX57, COMMD2, HAT1, CTPS1, UFL1, SPECC1, SF3A2, POLR2A, SRPK1, MYL12A, HNRNPM, ITGA2, VPS35, SLC27A4, PPP2R5D, MSN, DNAJC9, MYEF2, DSC1, ATP5F1A, COXFA4, EXOSC3, CNOT6L, CT45A3, RIOK2, FANCI, LAGE3, TRIO, ELOVL5, RER1, ACADSB, COMTD1, MRPL3, CKAP4, FXR1, CCZ1, VAV1, PRKDC, IGF2BP1, EIF3I, KDELR2, EMG1, FARSA, PLK1, CBX1, OTULIN, YWHAH, HNRNPA3, BCR, KDM1A, BCCIP, SNRPA, IDH1, CCT4, BRCC3, RASAL3, SLC25A4, PARL, MOB4, LRRC47, NDUFS8, HSD17B11, ERI1, KIF1A, SF1, STRN, LBR, COQ5, ETFB, YIPF5, NUP205, NUCLEOLIN, SEC23IP, STK11IP, POGZ, RAB23, CCT2, IPO11, MYD88, GBF1, PURB, YWHAG, ACADVL, BRAT1, ZDHHC5, CCAR1, CLN6, PPP1CC, SEC61A1, TMEM126A, NFATC2, SURF4, RUNX2, GLMN, CSDE1, AGPAT5, PDE6D, RPS10, ANKHD1, ERCC6, ECT2, UBA1, EEF1AKMT2, DDX1, MAGEA9, CEP170, CLINT1, CLASP2, TUBG1, MGST1, CHMP4B, TUBB, WDR37, RHBDD2, HDHD5, MAGT1, NXF1, RAB3GAP2, MRPS35, FLAD1, EMC3, HMBS, ATPAF2, ATXN10, STAT3, ALG5, SLC25A22, RGS14, RCN2, ATP6V1A, TUBB3, TAF6, CAND1, UCHL5, ASCC3, SPG7, USO1, AGPAT2, RANGAP1, MAGEC2, MLH1, AGO2, PYCR3, ACSL4, ILKAP, SRSF1, DERL2, HSPD1, INTS10, HYOU1, NKIRAS2, RPS14, CCDC47, UBTF, TWF2, SF3A1, WDR18, DHRS1, DLG1, VCP, DUSP11, PPM1F, TTLL12, SSR1, TXNDC5, ABHD16A, EXOC3, RHEB, SMC2, CACYBP, TTC13, RHOT1, TAF10, GK3, SHCBP1, SLC25A12, B2M, PDCD6, CHUK, TRIM33, PHGDH, BPHL, PC, SLC4A2, TELO2, CLTA, CAPZB, DIS3L, CCDC88B, ADD1, RPS9, DHX29, PCBP1, WDR82, TP53, ATP2A3, LMF2, XRCC5, NSF, NUBP1, TMEM38B, PYGL, BUB1B, ADAR, RPS27, MCM7, MCM5, TLN1, KPRP, TPP1, DNAJC7, TMPO, ARHGAP1, RMC1, TRAPPC8, MARCKSL1, AQR, SCPEP1, DIP2B, PPFIA1, POLA1, SLC2A5, PLEC, BCKDHA, RUNX3, RBM17, EPM2AIP1, RBFOX1, CARMIL1, PEX10, POLDIP3, RNGTT, COPS5, MACF1, MAP4K1, MTHFD2, SMG7, UBE3A, PRADC1, EBP, RNMT, GCDH, CNDP2, TSNAX, NUP54, STOML2, AUP1, ERAP1, SLC1A4, WNK1, TNPO3, SERPINH1, NAMPT, VPS26A, DDX47, ANKRD28, ASF1A, MRM2, YKT6, CLTB, ZFR, RPA2, BCAS2, PHB2, METTL13, NUP214, CANX, DENND4B, SNW1, HSDL1, APRT, ARFGEF2, RPL32, CNOT1, TAF3, MAT2A, PRPF31, PDS5B, SLC30A1, HADHA, ARHGEF2, ACSL3, SMCHD1, VPS29, UTP4, PPIB, MRPS17, PSMA3, DDX20, SSR4, NUP88, IARS1, SLC25A13, BLVRA, VIM, SLC25A17, ERAL1, TAF8, SH3RF3, EXOC6, ITM2C, LDHB, RPS5, TAF7, HPDL, SF3B1, EXOC2, GET3, PPIP5K2, KCNA2, SUCLG1, NUBPL, RPS11, PSMB10, RGS12, ITPR3, CNN2, NBAS, IKBKG, FAF2, EXOSC6, MYO5A, DNAJB2, MDH2, DCTN2, ARGLU1, HNRNPAB, NAE1, CYBC1, PLSCR3, ABCB7, RRAGA, GNB1, SUCLG2, OSBPL8, MAPRE1, LPXN, NUDT8, RBM27, TOPBP1, KHDRBS1, PRDX6, MRPL49, GRB2, SLC67A1, HSPA9, PIGT, MLF2, MARK2, PSD4, PSMC5, RPS12, CDK9, EFR3A, STK39, NAT10, FCSK, SRPRA, MTFMT, UQCRC2, RPL18, TRMT10C, MRPL23, ZC3HAV1, LIG3, UNC45A, RPS8, PRKAG1, EEFSEC, RALBP1, DCTN5, PURA, SRP68, ARF4, MAD2L1, TRMU, ARF6, MYO1G, POLR1C, LAS1L, ERCC3, MTMR1, SDF2, SLC2A1, DNAJC11, SENP1, RUVBL2, FAM91A1, CDC42BPA, DMD, DNM2, RRM2B, RPL27A, PPME1, MAVS, PRDX3, TBC1D2B, SMG5, RTCB, CTH, SDHA, PISD, MTMR10, CDK2, DDX39A, THNSL1, HNRNPC, EDEM1, COPA, NUP133, STRIP1, XPO5, FKBP15, NUDT1, ERCC2, ACTR3, CDC123, SLC25A33, AIMP2, MSH2, GAPVD1, GMDS, RHOT2, KIF14, AGK, MTPAP, SNTB1, PRPF8, UBR4, MRE11, RNH1, ATP2B4, RPS28, PACS1, NAPSA, TPD52, RAB5A, RANBP9, PGM2L1, RPL23, H4C1, MYO1B, ITPK1, DLST, SBF1, PPA1, ASCC2, SUN1, PUM1, PPIA, HSPB1, TRIOBP, ATP5MG, ECI2, IPO13, VPS33A, RALY, PSMC3, MTREX, SAMD1, DCXR, CNOT10, MRPL39, GIT1, SEC13, ECPAS, PRDX4, STING1, JCHAIN, NUP50, SNRPN, SLC30A9, NNT, WDR64, HNRNPH2, ARHGAP4, BAIAP2L1, CHD4, MAP1S, ATXN2L, GLS, DCP1A, HUS1, HNRNPR, TUT7, GTF3C5, HNRNPLL, NUDCD2, ARID4A, DYNC1LI1, RALGAPB, MCM3AP, SMN1, DLD, HPS6, NUP93, TAF12, SMC1A, ANKS1A, GTF3C4, FGFR1OP2, RABGAP1, PHB1, PNPLA6, THOC6, SLC35B2, TIMM44, PELO, PRRC2C, NSUN4, HPF1, MEN1, ACACA, IQGAP2, RARS2, ATP5PB, KPNA2, LCP1, TNFRSF8, DPM3, RPL7, CUL1, VWA8, SET, AKAP8L, TAB1, RNF40, DICER1, LIN7C, ANXA2, SRP9, FEN1, PDIA6, EIF4G2, ALDH18A1, MSH6, NOL9, C2CD5, GMFG, NCAPD3, PAPOLG, SCAMP1, MLEC, TSC2, AIP, BDH1, PRMT1, LARS2, MFN1, SART3, YBEY, RUSF1, CARM1, ECHDC1, UBXN1, PPP2R2A, ABCD3, TBL3, UACA, SMARCD2, PRPF6, YWHAB, PHACTR4, IMMT, DHCR24, ACTA1, MAP2K5, SLC33A1, THUMPD3, RPS3, TYW5, CCT6A, EXOSC7, NF1, CARMIL2, RCC2, TRAPPC12, HNRNPH1, RIOK1, FKBP11, ZW10, OLA1, TUFM, NPM3, RPS17, NKRF, SUGP2, PCBP2, PSMD4, COPB1, ACBD3, RPS18, HIP1R, CDC73, PSMB8, MAPKAP1, ANAPC7, ATL3, PRKAR2A, HDAC1, EIF3F, ABCB6, LAP3, CDC5L, HYCC1, DYNLRB1, CRNKL1, IRF4, LYPLA2, MTX1, NMT1, EIF3L, TAGLN2, MATR3, COPG2, POLR1A, ORC5, AARS1, MTX3, PTPN7, ATAD3A, TBP, UBE2N, NUP98, MTOR, MED12, ARFGEF1, WDR11, DCUN1D5, WDHD1, CHERP, DIAPH2, MAN1B1, TPM3, IQGAP1, HTT, FLNA, CLPB, GMPPA, MYH9, SLC25A1, PBRM1, FOXRED1, CASP8, TMX3, MRPL16, RFC3, NUP35, UCK2, EHD4, RPL38, VMP1, TMEM209, MRPL44, EPB41L5, SEPTIN6, QTRT2, PSME1, GPRIN1, SBF2, AGPAT1, ITPRIP, CMTR2, FBXL20, NDUFS2, TUBGCP3, YWHAQ, FHL1, GNAS, IPO8, AVL9, CAD, EEF1G, CCT8, DHFR, TFB1M, GTF2H3, UBE4A, ELP3, RPL8, FGD3, PALS1, RIC8A, PSMA1, AK4, THOC2, MRPS10, CPT1A, MAP2K7, DPYSL2, RBM39, PES1, MRPL18, MAP2K1, CCNB2, WDR3, ANAPC1, CUL5, GAK, RPS20, SSBP1, SF3A3, SLC38A10, TOR1AIP1, ESYT2, GART, EXOSC4, MRPS11, SFXN1, VPS33B, MAP2K2, MYOF, ISOC2, MAP4, HMGCL, VPS18, NDUFA12, CHORDC1, DIPK2A, INTS5, NUMB, RBM25, WASHC4, ERGIC2, MCU, BUB1, RPL5, MRPS23, ARCN1, RPS4X, NEK6, AHNAK, ERAP2, ABCB10, EPB41L2, MINK1, BCKDHB, AGFG1, ATP5F1C, DPYSL3, SYNE1, RPP30, UBE3C, ALG6, ADD3, PSME2, SLC16A3, HK2, CD2AP, CSNK2B, PRPS2, RCE1, VPS51, ME2, NIBAN2, ABCC1, AKAP13, TNPO1, CAP1, TMEM214, MYLK2, INTS8, MTCH2, GOLGA2, NRAS, SRM, SLC25A15, DDX6, ANKFY1, COMMD3, HP1BP3, DDX17, PRXL2A, TIAL1, DDX24, HMG20A, HID1, OGT, RPS2, EHBP1, NUP58, FASTKD2, RAB11B, OGDH, POLR2E, MRPS34, PHKG2, ROCK1, ATP7A, RPL37A, TFRC, GNB1L, TUBB8, SLC25A46, ACACB, LARP4, CRKL, GPR55, TTI1, CEBPZ, METTL15, CLPX, CHCHD3, SHMT2, C3orf38, OPA1, FMNL1, PRUNE1, PICALM, PATJ, SYTL3, RAC2, NEK9, DDB1, SEC23B, ECH1, PTPN13, MTFP1, JCAD, NDUFS7, RPL18A, STK17B, MYO9B, COX15, ARF5, TMEM43, EXOSC1, RPSA, LARP4B, IPO4, WDR59, NME2, DOK2, PRKD2, BAG6, SLC3A2, RBL1, AP2A2, MCM3, GANAB, MRPS9, HLA-F, ZCCHC8, ROBO1, TFB2M, TTC27, SEC31A, HSDL2, RPL13, MCM9, PGM3, SRPRB, LRBA, NDRG3, HSP90AA1, CHEK1, IPO7, ALDOA, MASTL, PRPS1, PLEKHA5, SLC25A11, EFHD2, RAB6A, SNRPF, PSMB1, PKP2, GRK6, TSN, EPRS1, MON2, AHSA1, ACOT9, PEX16, AIFM1, PGD, XAB2, MFN2, INPP1, SEL1L, TRAP1, SSB, GBA1, ABR, PGM2, TBC1D10B, TIPRL, ACAA1, HEATR1, CPSF7, EIF3M, SFXN3, HSPA1B, TNPO2, ACP1, ERN1, CPNE1, ELP1, TBC1D1, RPL24, CLASP1, FBXL12, DNAJA3, BOLA2, DPM1, SERPINB9, RPS6KA1, SLC7A5, RCOR1, EIF2AK4, SMARCA4, RANBP1, LDLRAP1, MAPK8, GNB2, GNL3L, SLC16A1, CNOT2, PGK1, EPS15, HLTF, HNRNPUL1, SPCS3, LDHA, RAB39B, NSUN2, EXOSC2, NDUFA8, FECH, STXBP2, WRNIP1, HSPBP1, MRPL13, GOT2, TMC8, ACOT8, TCEA1, DECR1, DYNLT1, OSBP, PRPSAP1, GTF3C3, ALKBH1, LLGL1, DCP1B, EIF3C, FLOT2, FASN, EDC3, SEC24C, RPS24, DHCR7, OAT, YWHAZ, RAB5C, PSMD14, DHX37, TARDBP, SCRIB, WIPI2, SLC25A20, MAGEB2, TOMM40L, FASTKD5, DVL3, NONO, SEC11A, SPTBN1, FAR1, MRPS22, TK1, FKBP5, MLST8, SMARCE1, IKZF1, HNRNPDL, SLC25A10, CYP20A1, KTI12, CSTF3, DNAAF5, VPS13A, MRPS7, PDPK1, RAD21, TOP2B, SIPA1L1, TKFC, FARSB, SPTBN2, CHD9, SLC12A7, LYPLAL1, ALG2, ARHGAP45, DNAJB12, ARPC1B, PSMB2, TADA1, CLTC, COPZ1, DVL1, ATG4B, SPTLC1, RPUSD3, ABHD14B, GSPT1, MED17, CNOT12, BUB3, NCAPD2, EPB41, COG5, EXOSC10, SPAG9, CIAO2B, AP2A1, EIF3B, PSMA7, SHC1, ILF3, NSUN5, HSPE1, HSP90AB1, RPL19, EIF4A1, SMAP2, GTF2I, WASHC3, DNAJB6, JAK1, TRMT2A, MMS19, COPS4, NCBP1, OVCA2, CD3D, RETSAT, HK1, DENND2D, FTH1, WDR26, DDOST, MAGEA4, TARS2, STAT1, RACGAP1, TIMM50, RUVBL1, ARAF, PPIH, NUP62, PSMD8, OSGEP, CLPTM1, MYL6B, PSMB6, CDK7, EMC2, ALG1, NOP2, ETF1, EIF5A, UPRT, INTS1, AP3B1, MRPS18B, HSP90B1, TMEM120A, SART1, PGPEP1, DSTN, SSRP1, PSMB9, MYO19, TUBA1C, MAP3K4, UBIAD1, SKIC3, CNOT8, BAG2, NDUFS4, TRAPPC4, TRAPPC11, GEMIN4, SLK, CNOT11, RPS15, DIAPH1, DOCK5, CTAG1A, SNRPA1, TPP2, ATP5PO, NF2, SKP1, GOLGA3, SYNJ1, PDK1, RNF2, AKAP8, STX18, TUBGCP2, TMEM68, BTAF1, RNF5, IARS2, MOV10, STRAP, RPL14, MRPS27, PPP2R1B, TMEM33, PCNA, NUP188, SLC37A4, TMEM11, PEX3, EEF2, CDC23, TKT, ATP13A1, EIF2D, PSMB4, GTF2B, EDC4, ATP1A1, OXA1L, CYFIP2, ECHS1, REPS1, RPL3, RIPK2, HNRNPA1, FASTKD4, ITSN2, AFTPH, RPTOR, HUWE1, ADRM1, EIF2S3, TMEM237, EIF4B, PPTC7, TOE1, DECR2, CCT5, ACTL6A, PDXDC1, ATAD1, PLEKHA2, THOC7, BLTP3B, CIB1, BTF3, RPL31, DYNLL1, EP400, TUBB2B, DCAF1, USP10, UCHL1, SRSF5, RPS7, PPP1CB, FCHSD2, GATD1, XPO4, HDDC2, MAP1B, PABPC1, LMNA, MYCBP2, MYH10, PRR5, RBM15, AAR2, KIDINS220, RASA2, RRM2, PM20D2, HMGA1, RMI2, MRPL37, DGKA, PYGB, SNX6, ACTR2, DHX15, USP34, PLRG1, KTN1, OTUD4, ACAT1, NAGLU, AIMP1, DHX30, APPL1, IDH3B, MAGEC1, HADHB, BAZ1A, VPS4B, NSDHL, GRIPAP1, MED16, SESN2, PEX6, XPOT, MSI2, SKIC8, SKIC2, MCM4, DDHD1, TMCO1, EEF1A1, SLC25A29, ARPC2, FOCAD, CABLES1, TTI2, HSD17B4, MTAP, CD2BP2, SMC4, MMUT, IKBKB, OGG1, RPS23, SNX9, UQCRQ, UCKL1, ATP6V0D1, HSPA5, NCAPG2, CCAR2, CDC45, ZNF281, IRAG2, SLC25A42, HELZ, EEF1E1, TARS1, ATP13A3, DERL1, SLC25A19, GTPBP6, EIF3G, VPS13C, RPN1, TAMM41, RAPGEF2, G3BP1, TAF1, WDR5, RO60, EEF1B2, LPGAT1, DDX23, NOM1, LANCL1, EIF5B, THADA, UGDH, ELMO1, TOP3A, TRAPPC10, NHLRC2, SOS2, PIGK, FAM168A, AMPD1, RPL15, POLDIP2, RPS6KA5, TAF6L, ACAD8, NGLY1, PDHB, CDK4, H1-10, HNRNPA0, PDCD10, ARID1A, ENO1, DDX19A, CLIC1, XRCC6, RPE, STX5, NCAPH2, RPRD1B, NTPCR, AKT1, PFDN5, DCAF8, CLNS1A, FCHO1, AGO3, TTC17, ALDH1B1, MRPL15, RPL11, PIK3CB, PCBP4, APBB1, PALD1, SPCS2, NUP107, GSPT2, RAB29, TSSC4, TANC2, SCYL1, PDIA3, UBAP2, PMS2, TSFM, RPS27A, PPP1CA, PSMC4, PRSS21, ABCF2, HGS, ARMC6, INTS2, KIF5B, CDK6, DAAM1, HACL2, NLRC5, ACAP2, EXOC7, STK26, FOXK2, GPAM, SPART, UQCC1, SLC30A7, SRRT, NDUFV2, KNTC1, CIAO1, GNAI2, HSD17B10, PLAA, DDX3X, XPO1, MTDH, ERLIN2, ATAD3B, PSMC1, MTA1, INTS11, ARHGAP30, MTO1, NAA30, SKI, SLC25A40, TOMM40, HSD17B12, NEU1, DNAJB1, SMARCC2, PRKACB, TAPBP, HNRNPL, DNAJA2, SUGT1, PPOX, FH, SBDS, PPM1A, SLC25A5, SRI, ARID3B, COLGALT1, INTS3, VCPIP1, SLC12A2, EIF2B5, CLMN, PSMD11, CNOT3, NUP85, DNAJC16, EIF4A3, ARPC3, COPS6, ITGA4, EMD, SORD, CMAS, LNPEP, COG4, ATP5F1B, SMARCC1, MAPRE2, PREB, DVL2, COG1, EIF3K, BPTF, RECQL, AARSD1, GLUD1, CSNK2A1, FBL, SF3B2, ATG3, CKAP5, RPS25, TMED10, PTPRJ, ILF2, TXNIP, WDR44, POLD2, RPL10A, GALK2, GMPPB, RANBP2, EHD1, CEPT1, NUP210, SLITRK5, TBC1D5, NDUFS3, EPS15L1, PI4KA, PIK3R4, NDUFS1, EIF3D, TEX10, TEX264, ATG2B, RFC1, MTHFD2L, EMC1, RPL30, ZC3H18, RPL6, FDXR, PTCD2, INTS4, DOCK2, GAPDH, UPF1, ROCK2, COPS3, BRIX1, ESYT1, UBXN6, TRIM25, EXOSC8, MARCKS, PRIM2, CD101, CDC42, SFPQ, CBFB, POLR2B, TAF9B, DBT, ACOT7, TIMMDC1, VDAC3, DDX49, LIMD1, NOP58, VPS36, XRCC3, RTCA, PSMD1, NADK2, C17orf75, COPS7A, NARS1, MT-ND1, TRIP13, MTHFD1, MBNL1, RABGGTA, GNA13, LTN1, ALYREF, GPT2, RPL26, RPL12, NECAP1, MDN1, LRWD1, TEX30, RPLP0, RICTOR, AGPS, CD3E, SPC24, LENG8, NDUFA10, G3BP2, SNRPD3, ERP44, FDPS, SMPD4, CAND2, ACADM, PPP1R16B, ERLIN1, EZR, EIF4G1, EIF6, POLR1B, SERBP1, TRAPPC3, ACADS, ATP2A2, IMPDH2, PDLIM1, P4HB, PSMA2, GFPT1, DHRS7B, TMEM41B, RAE1, FIP1L1, MRPL47, KIF23, TRAPPC9, FAM120C, NAP1L1, IDH3A, ABCF1, HDAC2, CTSA, NEK7, UQCRFS1, PAFAH1B3, INTS6, FIBP, GTF3C1, EIF1AX, EIF2B2, HYCC2, RPN2, UBE2L6, CAPRIN1, MPDU1, SLC35E1, KHSRP, POLR2C, NUDT21, EXOC8, TUBGCP4, TIMM29, SUMO1, IGHMBP2, AMBRA1, EIF3A, MRTO4, PGAM5, ORC2, ARPC4, URGCP, CPOX, LMNB2, TRERF1, TPI1, SRP14, SEPTIN11, RAD51, HNRNPUL2, STAT2, TUBA4A, PHF2, AP3M2, BIRC6, SF3B3, RPLP2, EEF1D, POM121C, HM13, GEMIN5, STIP1, TST, CAPZA2, HELLS, TRAM1, KSR1, NPEPPS, LSM12, RPS19, AP3M1, YARS1, OGA, SAMM50, COG6, TAF5, DOCK11, PRKAA1, DNAJC13, ATP6V1H, TRIM28, SFXN2, IL16, SELENOO, ERGIC1, POP1, CMPK1, PSMB3, TUBA3E, AIFM2, DUT, PCK2, STAM2, IGF2BP2, PRORP, L2HGDH, TP53RK, SNUPN, DIABLO, YLPM1, FASTKD1, LMAN1, SCAMP3, PTBP1, RPL7A, LIME1, RBM15B, ADH5, RFC4, PSMA5, NAGK, SUCLA2, PSPC1, PLCL2, KPNB1, RAN, PTPN1, VPS53, MRPL4, NFS1, PFKL, TMX1, OSGEPL1, SEC16A, ABCC4, SAMHD1, RABL6, USP7, LYPLA1, PHKB, CPSF1, DSP, HSD17B7, AP5B1, SRP19, GNPDA1, PDCD6IP, FBXO7, ACLY, TRAPPC14, UMPS, GPX7, STXBP3, MCCC1, ITGB7, PSMD2, XPR1, YTHDF2, PRPF19, MCCC2, VPS25, HAX1, PSMD10, UBR1, ATP5MF, ITPR2, EIF3E, TBL1XR1, YWHAE, HEATR6, SPNS1, TRA2B, PLOD3, NIT2, MPV17L, GPRIN3, AKT2, TRUB1, BYSL, ACTR1B, NLRX1, DUSP12, HDAC8, ARL1, BABAM2, AP3S2, KARS1, CSNK1A1, EEF1A2, UBE2M, STARD3NL, TXNL1, DIMT1, SCML2, ALDH1L2, UBE2I, CSNK2A2, GNE, ZFYVE16, CS, IDH3G, CERS6, PUF60, ITPA, RDH11, KPNA4, SYNRG, ARL2, ACAA2, HCFC1, TOP1, CDK13, PNO1, AP3S1, GOLT1B, FBXL18, TCAF2, TM9SF3, PTDSS1, GPD1L, EIF2S1, PSMD9, AASS, SRBD1, MPRIP, NUP153, NOP56, VPS45, CAMSAP1, CBX3, MAP2K3, RALGAPA1, AFG3L2, RCCD1, DCTN1, PFDN2, ELOB, MED23, COPB2, MAPK1, MMAA, RARS1, CLPTM1L, RPL23A, EARS2, ANAPC5, GSTK1, DAD1, VDAC2, EBNA1BP2, MBD4, PSMD7, RABL3, DTWD2, NDUFAF6, ACTR1A, CSE1L, GNA12, MAGED2, LMNB1, MLLT11, EHHADH, AAAS, DNTTIP1, THRAP3, SENP3, DDX41, MAST3, TOP2A, BICD2, PRDX5, POLD3, TAF4, RNF126, COQ6, SRR, CTBP1, LRCH2, SCYL3, GTF3C2, MBD3, DHX9, PSMC6, YBX1, SMARCA5, CDC16, ERBIN, NUDC, PRDX2, SYNCRIP, EXOC5, CLDND1, OSBPL11, RPL4, TMEM165, GFM2, RBBP4, COPG1, PRPSAP2, COPE, SCD5, MIDEAS, HSD17B8, RPL10, SMARCAL1, PTPN22, PTPN23, PABPC4, NAP1L4, SUB1, SLC27A3, SAP30, GPS1, SHPK, TMEM97, MYO1C, SLC27A1, UAP1L1, RAB7A, SBNO1, HACD3, DARS1, CBR4, CRTC2, CDS2, TCP1, MSH3, SLC39A11, GLT8D1, CLPP, ISY1, VAV2, RAD9A, GID4, CHP1, PARK7, ASS1, RAB3GAP1, TAP2, WAC, ALDH1L1, MYO18A, SCFD1, SLC25A21, PTGES3, KIF11, CAMK2G, XPO7, MAEA, RBM14, CBX4, PSMD6, USP9X, HECTD3, STXBP1, IRF2BP1, ETV3, RALA, SCYL2, PPM1G, JAGN1, SPTAN1, ABCF3, SNAP23, RAP2C, UBE2L3, ARHGDIA, CHPF, AP1G1, LSM14A, HSPA8, MT-CO2, TCAF1, DIS3, COPS2, IRAK1, FOXK1, DOCK10, TRABD, HNRNPD, PKM, RTRAF, TMPPE, SFXN4, GSK3B, UGGT1, SLC25A44, ETFA, PSMD13, ORC3, MOCS3, HDLBP, ARHGEF7, STK4, TOR1AIP2, TAF9, KIF22, C1QBP, SUN2, WDR77, PPP6C, POLR3C, RPRD2, MRPS15, ANKRD44, PCCA, RPS6KA4, OXSR1, PTBP3, SMARCA2, HERC1, NDUFA9, HEATR5B, RIPK1, CDK5, CFL1, ZC3H11A, TECR, FTSJ1, RPA1, SLC4A7, SNX18, RFC5, SLC25A3, CYRIB, PCID2, POLR2H, IRF2BPL, NIPSNAP2, RRP12, WASHC5, INPP4A, XRN2, RCOR3, POLE, CHD1L, ERGIC3, HLA-C, CHTF18, ARHGEF1, RAB2A, SMARCB1, TBC1D15, RPL27, DOCK7, TIMM17B, RAB18, UBE2O, GSE1, RPS15A, TPD52L2, RPS13, GCN1, MYBBP1A, ASPSCR1, TRPM7, SLC25A24, LAMTOR1, TTC7A, TBK1, MRPS28, CTSC, RFC2, TRRAP, RPS3A, RPL21, EPB41L1, POLD1, NDUFV1, TARBP1, SIPA1L2, ZWILCH, DYNC1H1, VPS35L, POLA2, EMC4, DNM1L, YIPF4, RNASEL, PDCD11, WAPL, DNAJA1, CBS, RPL9, PEX11B, FBXO22, ATP5PD, SLC25A35, ELAVL1, ATM, PTGR3, XRN1, MAP4K2, PYCR1, TMEM126B, USP14, SMAD2, KDELR1, RNASEH2A, PBDC1, DNAJB11, SNX2, UBAP2L, DDX52, DDX42, MED4, TRIP4, LRRC40, COX11, KIF2A, SRP72, EFTUD2, SYMPK, LRCH1, MTA2, RABL2B, LACTB, NACA, ATP2C1, NCAPG, MRPL43, ANP32E, BCLAF1, H2BC14, ATP1B3, MAP2K4, PYCR2, TMEM131, SCFD2, CNOT7, ACOT4, DAZAP1, DHX36, GTF2H2C, PSMC2, UQCR10, PARP1, METTL16, PANK4, VAPA, SEPTIN9, DERA, MYO1D, IPO5, RAF1, RBM4, SLC25A26, COMT, DOCK8, SEC22B, TAF11, RB1, SLC25A6, INPP5D, MIOS, DBN1, PCMTD1, U2SURP, RPS6, CAPZA1, WARS1, SNRNP200, WHR1, G6PD, NIPBL, RAB8A, STAG2, NDUFA13, LMTK2, SNX1, PSMA4, VPS16, ALDH5A1, GRPEL1, DCAF7, CENPM, MRPL24, ARF1, FHL2, GEMIN2, MRI1, GATAD2B, AP2M1, ERCC6L, UTP6, CASP3, CPSF2, AP3D1, HSPA4, RPL17, MRPS31, HAUS5, MTHFD1L, HNRNPU, LPCAT1, TTC7B, IKZF3, MTFR2, NRDE2, GMPS, NOC2L, SLC25A32, NDN, PPT1, SMARCAD1, EXOSC5, INTS7, AHCY, VDAC1, DENND4A, ARL6IP6, RAB27A, RPS16, DLAT, DMAC2, EDEM3, LY9, DDX56, ARL3, RPL13A, NUP160, COQ8A, NCKAP5L, CNOT9, CORO1A, UQCRC1, SMC3, MCM2, TSPYL1, MADD, PCNP, MTERF1, GID8, CPSF3, TRMT1L, IDH2, PSME3, MCM6, TAP1, NDUFA2, PEX1, MSTO1, ATP2B1, OTUB1, LONP1, NR2C2, IGF2R, TRADD, DIDO1, HNRNPA2B1, FRG1, TTF2, CARD11, SLC1A5, PCCB, RAD51C, WDR45, DARS2, SRSF7, TIMM23, SLC4A1AP, TACC1, CYBA, RINL, PRPF40A, NIPSNAP1, CDK1, LGALS3, NCDN, HSPH1, INPPL1, CCNK, SLFN5, PDS5A, GOLPH3, TRPV2, ASCC1, EIF3H, STT3A, DCK, TRPT1, CNP, PARS2, EXOC4, LARS1, CCT3, GCLM, FLOT1, POLRMT, CDIPT, PELP1, COG3, MTG1, HNRNPF, CDC27, PRKACA, LSP1, RUNX1, MRPL22, PSMD3, APOOL, RPL22, RRBP1, SEPTIN7, NAPA, GUF1, FAM120A, FUBP3, RELA, XPO6, PSMD12, PAICS, PPP6R1, OXCT1, PKP4, NSFL1C, THTPA, EIF2B4, ATP5F1D, PTCD3, ITCH, PFKM, PGAM1, ARMC8, GAA, CCNT1, NUP155, CPSF6, MTX2, YIF1A, AKAP9, RPL35, RPL28, NCLN, COG2, CDKN2AIP, ADISSP, ADSL, PDHA1, PRKCD, GPKOW, PUS1, TRAPPC5, GALK1, PRIM1, MAOA, DDX5, HNRNPK, TUBB6, MRPL9, TRA2A, PRMT5, MRPL11, PUM2, NPM1, SNX8, GTF2H4, PRKRA, RALGAPA2, AP2B1, OXNAD1, SDF2L1, EXOC1, CCT7, COPS8, RNF213, PPP2R1A, RAPGEF6, RPS6KA3, ASNS, FAHD2A, ITGB1, SUPT16H, PAPOLA, PTPMT1, SLC7A11, CMSS1
